Paper: PMC13696896
Source: Rummagene, which extracts columns of genes from supplementary tables. Genes are given as human symbols even where the study used another organism, and not in the table's order.

Column: v1.xml-TABLE_3-Anti_MRSA
Genes (10): AKT1, BCL2, CASP3, CXCL8, ICAM1, IL6, PTGS2, STAT3, TLR4, TNF

Column: v1.xml-TABLE_3-Unnamed_2
Genes (10): EGFR, EP300, ESR1, FN1, IL6, JUN, NFKB1, PIK3CA, SRC, TP53
